Paper: PMC4307303
Gene lists read by software from the paper's tables and supplementary files (Rummagene). Names were converted to human gene symbols, whatever the organism studied; row order is not kept.

Column: ijms-16-01266.pdf-2-Gene
Genes (28): AIFM2 AIFM3 ALOX15B APOE BCL2L11 BCL3 BCL6 BDNF BIRC5 BNIP2 BNIP3L CARD10 CASP14 CDKN1A CIDEC CRIPTO DAPK1 DAPK3 DCC EEF1A2 GDNF GRM4 HRK NUPR1 PRKCZ RIPK3 TIMP3 ZNF443

Column: ijms-16-01266.nxml--Gene
Caption: significantly downregulated in RO3280 treatment group compared with DMSO control group (Table 6 and **Table 7**)  Genes downregulated in NB4 cells treated with RO3280 compared with the DMSO control groupIL1ANOD2CASP1NME5SERPINB2SOCS2MPOTNFSF15Bcl2A1Bcl-2BTKIL31RAPROK2AZU1LTBRHSPA9
Genes (30): AIFM2 AIFM3 ALOX15B APOE BAG3 BCL2L11 BCL3 BCL6 BDNF BFAR BIRC5 BNIP2 BNIP3L CARD10 CASP14 CDKN1A CIDEC CRIPTO DAPK1 DAPK3 DCC EEF1A2 GDNF GRM4 HRK NUPR1 PRKCZ RIPK3 TIMP3 ZNF443
